Paper: PMC10568207
Gene lists read by software from the paper's tables and supplementary files (Rummagene). Names were converted to human gene symbols, whatever the organism studied; row order is not kept.

Column: MSB-19-e11427-s005.xlsx-Dataset_EV1-gene
Caption: (i) dynamic transcription, (ii) dynamic degradation; (iii) dynamic transcription and degradation (Fig 4B; Dataset **EV1**)  Dataset EV1  Click here for additional data file
Genes (368): ABHD3 ACACA ADAMTS1 ADCY9 AFF3 AGO3 AHCYL2 AKAP10 ANKRD17 ANKRD26 APBB2 ARHGAP11A ARID2 ARID4B ARIH1 ARL15 ASF1B ASH1L ASPM ATAD2 ATAD5 ATF7IP ATP2B1 ATRX ATXN1 ATXN7L1 AURKA AURKB AUTS2 BACH2 BAZ2B BIRC5 BIRC6 BMPR2 BPTF BRAF BRCA2 BRD8 BRIP1 BTG3 BUB1 BUB1B BUB3 C21orf58 CACNA2D1 CACNB2 CADM1 CALM2 CAMKK1 CASP8AP2 CCAR1 CCDC138 CCNA2 CCNB1 CCNE1 CDC20 CDC27 CDC42BPA CDC6 CDCA2 CDCA8 CDK1 CDK12 CDK6 CDKAL1 CECR2 CENPE CENPF CEP350 CEP55 CHAF1A CHAF1B CHD2 CKAP2 CKS2 CLOCK CLSPN CPEB4 CREBBP CUX1 DDX6 DENND5B DEPDC1 DGKH DLG1 DOCK3 DOCK4 DOP1A DST DTNA DYRK1A E2F3 E2F7 EDRF1 EFNA5 EHBP1 EIF3A EIF4G3 EMSY EPC1 EPHA4 EPM2AIP1 ERBB4 ERC1 EXO1 EXOC6 FAF1 FAM222B FANCA FANCC FBN2 FBXO17 FBXO22 FBXO42 FBXO5 FCHO2 FMN2 FNDC3B FOXO1 FOXP1 FRMD5 FRMPD4 G2E3 GATAD2B GBF1 GLCCI1 GLG1 GOSR1 GPATCH8 GPBP1 GPBP1L1 GPC6 GPHN GPI H4C3 HELLS HELZ HJURP HMGB2 HMMR HS3ST3A1 HS6ST3 HSP90B1 ID2 ID3 INSR INTS7 IRS4 ITCH JMJD1C JPT1 KANSL1 KAT6A KAT6B KCNQ5 KDM2A KDM5B KHDC4 KIF14 KIF1B KIF20B KIF23 KIF2C KIF4A KLF12 KLHL20 KMT2A KMT2C KMT2E KPNA2 LAMA3 LARGE1 LATS1 LCLAT1 LRBA LRP1B LRP8 LUZP1 MACF1 MAP3K14 MAP3K21 MAPK14 MBD5 MCM10 MCM3 MCM4 MCM6 MCM7 MED13 MED13L MEIS2 MIER1 MKI67 MKLN1 MLLT10 MMS22L MRTFA MSH6 MYC MYH10 MYO19 MYO9A NCOA2 NDC80 NF1 NFAT5 NFATC3 NFIA NHSL1 NKAIN2 NKTR NLGN1 NLK NR3C2 NR6A1 NRF1 NRP1 NTN1 NUFIP2 NUSAP1 OTUD7B PARD3 PARP8 PCDH7 PCF11 PCNA PDE10A PDE4D PFKFB3 PHC3 PIBF1 PIK3C2A PLEKHA5 PLK1 PMAIP1 POLA1 PRICKLE1 PRIM2 PRKCA PRKD1 PRKG1 PRR14L PRRC2B PSMC3IP PTBP2 PTPRG PTTG1 PUM1 RABGAP1L RACGAP1 RAD52 RANBP17 RASA2 RASEF RBBP6 RBL1 RBM27 RERE REV3L RFWD3 RIC8B RICTOR RIF1 RNF111 RNF168 RNPC3 ROBO1 ROBO2 RPS6KA5 RRM2 RYR2 S100PBP SACK1D SAT1 SCAF8 SCAI SCMH1 SDF2L1 SDK1 SETD2 SETD5 SETX SFMBT2 SIK3 SIMC1 SIPA1L1 SIPA1L3 SLC20A1 SLC2A13 SLFN11 SLIT2 SMG6 SMURF1 SNRPA SOX4 SPDL1 SPECC1L SPEN SPIDR SREBF2 SSH2 ST3GAL3 STAG1 SYNE2 TACC3 TANC2 TENM3 TIMM23B TIPIN TLK2 TMEM117 TMEM87A TNRC6B TOB2 TOP2A TOR1AIP2 TPTEP2-CSNK1E TPX2 TRIM13 TRIO TRPM7 TSC22D3 TSPYL2 TTC17 TTC28 TTK TUBA1B TUBA1C TUBB4B TULP4 TYMS UBB UBE2C UBE3C UBN2 UNG USP37 VGLL4 VPS13B VWA8 WDR62 XKR6 XRCC2 YEATS2 ZFHX3 ZFPM2 ZFX ZHX3 ZKSCAN1 ZMYM2 ZNF254 ZNF280B ZNF292 ZNF33A ZNF367 ZNF507 ZNF529 ZNF566 ZNF567 ZNF585B ZNF594 ZNF638 ZNF711 ZNF721 ZNF780B ZNF793 ZNF850 ZNRF3
